Paper: PMC10349101
Gene lists read by software from the paper's tables and supplementary files (Rummagene). Names were converted to human gene symbols, whatever the organism studied; row order is not kept.

Column: 41467_2023_39919_MOESM9_ESM.xlsx-Sheet_1_-_suppTable_clust1black-Unnamed_3
Caption: A compartment cluster numbers. Two modules were enriched for A compartment cluster 1 genes: 4**7**  Supplementary Data 7
Genes (460): FAAP20, GTPBP2, MRGPRF, PCSK6, CTBP1, EPHB3, PPP4C, CDK9, PIK3CD, LIMD2, EFS, SLC25A34, CARS1, SLC2A6, MOSPD3, POLE, NUBP2, SH2D3C, CABLES2, RSAD1, ABTB1, CASKIN2, NELFE, CPSF1, SEMA4C, IFT38, TMEM175, COX4I1, CIAO3, RIN3, HDAC5, TWF2, RPS2, CSTPP1, CACNA1G, GDPD5, ARMC7, ARFGAP2, HSD17B8, BCAS4, PLEC, SYPL2, CDC42BPB, ORAI3, PIGQ, NPRL3, C2, MYG1, ADD1, THOC6, RNF157, GPSM3, THAP11, JDP2, TSPAN4, TUBGCP2, FCSK, TAF8, PSKH1, PPP1R16A, SLC49A3, ARFRP1, PTPA, ANGPTL2, ARPC1B, MROH6, AMPD2, TPCN2, RPL7A, VPS52, KAT8, HIC1, METRN, TMEM204, RNF208, GBA2, ANKRD11, RIPOR3, NIBAN2, SAMD10, SAXO4, AP4M1, DPP7, ZCWPW1, MTA1, TGFB1I1, PPP2R5D, MRPL38, IMPDH2, MYO15A, NPDC1, ECI1, RASSF1, PRRC2A, PRSS21, XKR8, ATPAF2, FAM131A, USP19, TBC1D14, MMP9, B4GALT5, ZNF689, FLII, GIGYF1, SCARB1, GPAA1, SETD1A, SLC25A29, PEMT, SF3B3, MBD6, AXIN1, TSC2, KLF13, C8orf33, PARP10, ZNF219, ZNF268, EZH1, MEPCE, CTF1, TLN1, GALK1, NPRL2, SCAP, TEDC2, FPGS, UQCRC1, COQ4, MINK1, SPON2, SYNGAP1, SYCE1, AGPAT2, PHYHD1, MRPL2, VARS1, ACAP3, MTSS2, TFEB, PCBP2, CAMTA2, ITPR3, ARAP1, PRPSAP1, SLC33A2, FASN, ATF6B, ANKRD65, IFITM1, C14orf93, ZNF341, TMEM240, EGFL8, AMDHD2, RARG, CD52, RXRA, RTEL1, FAM234A, PSAT1, SLC2A5, RECQL5, MGLL, RNF123, IFT140, FAAP100, NDUFAF3, GHDC, FKBPL, MNT, CACFD1, USP20, HTRA3, PIP5KL1, TBCD, BAG6, LTBP2, MST1, CD81, MARK3, ZXDC, NCKIPSD, MCRIP1, DALRD3, FBXO41, WDR82, GOLGA3, MYRF, AMBRA1, SHISA5, NOC4L, TMEM258, WARS1, NEURL2, FKBP10, GALNS, PLCB3, AGTRAP, LIME1, GLYCTK, PTH1R, ABCC3, HYAL2, ANKRD9, WDR25, MRPL10, UNC5B, WASF2, SZRD1, ATP5MC2, ZC3H3, KAT2A, TNIP2, NELFB, GALT, TKT, YY1, RPLP2, SYT7, RPS18, TRIM65, TUFM, BCL7C, CDK11B, PEX10, E4F1, WDR6, IP6K1, TESK1, EPHB4, NDUFS8, RHBDL1, SLC61A1, TPRN, POLG2, BAD, TMEM80, RPL29, SLC2A4RG, MSH5, CBS, MAN1C1, UBE4B, PIGV, EEFSEC, BAP1, ABR, DHX8, ESRRA, GPC2, ZBTB12, DEAF1, MARCHF9, C16orf86, NARF, RAET1G, SNX8, GATD3, SREBF1, HLA-B, ARHGEF25, NT5C3B, NT5M, EHMT2, INTS11, SSU72, ST6GALNAC6, HINT2, GNA12, EDC4, THTPA, PPM1J, CHRD, AP2A2, SLC29A3, UFSP1, ZNF771, NUDT22, GPC1, CCDC107, EEF1D, CIZ1, SLC22A17, NME3, CTDSP1, GAL3ST4, GPRIN1, ZFHX2, FRS3, ZNF512B, LRP4, MACROH2A2, ABL1, SRCAP, C8orf82, DCXR, CPT1A, DLST, SELENON, ANKDD1A, ZDHHC18, THAP4, ORAI1, PPM1M, OPLAH, OXLD1, CNP, ZNF768, PPP1R18, RNF38, DBF4B, ZNF646, GPSM1, SETD1B, RAPGEF1, IGFBP6, ZNF48, ACP2, DDX51, ZNF598, MPG, PODN, RGS3, TRAF3, CLDN4, DTX3, CXCL16, THAP3, FBXW5, NECAB3, UNKL, OGFOD3, CNPY3, PACSIN3, EP400, TNS2, SPEN, IFITM2, PLXNA1, ADRM1, PEX16, MTRFR, ANKRD39, MIEF2, RXRB, FANCG, PCOLCE, BBLN, MAP6, TMEM94, CUL9, SPATA2L, FLYWCH2, PTCD1, ELN, BRD3, WDR24, MFAP4, MXRA8, PYCR3, TYSND1, ACER3, PLPP7, GNA13, TMEM203, AHDC1, DNM1, TCFL5, ZP3, KLHDC8B, LLGL1, KCNIP3, TMEM129, ENO3, ARHGEF19, CRISPLD2, RTN4RL1, SGSM2, ZNF142, LMF1, TIGD5, SH3GLB2, TMEM219, PCIF1, RNPEPL1, SLC6A9, PLTP, CFAP410, RAB3IL1, PAOX, PRRT2, CUL7, APOM, PLEKHG4, IFITM3, KIAA2013, ATXN7L3, ZFTA, AARS1, ATRAID, FERMT3, ARRB2, PIEZO1, ATXN2L, RAB40C, RNH1, RAC3, RPL13, TCEA2, ZNF764, DPH1, CBX4, CCDC57, PRPH2, ING5, DVL1, FAM171A2, SPINDOC, HGS, SLC7A5, INPP5K, WDR81, ADCY9, ARHGEF40, CYBC1, P4HTM, OSBPL7, STAT5B, RAP1GAP, CHST1, PHKG2, DGAT2, PNPO, CILP, ANAPC2, PKD1, ADNP, NBEAL2, PANK4, PRCD, PTGES2, PHF13, RETREG3, FAM53A, GATD1, MYO1C, CRTC3, SZT2, TMEM250, OGFR, POLN, STMN3, ZNF34, GLE1, JMJD8, PODXL2, RGL2, LRP5

Column: 41467_2023_39919_MOESM10_ESM.xlsx-Sheet_1_-_clust1blackModDEgenes-Unnamed_5
Caption: disrupted by increased BMI. These DE gene expression-correlated peaks land within seven of the 1**8**  Supplementary Data 8
Genes (20): AP4M1, MYG1, VPS52, SGSM2, EPHB4, ABR, UFSP1, WDR81, MYO1C, RGL2, RARG, MNT, MOSPD3, TESK1, PCOLCE, FLII, LLGL1, IGFBP6, TNS2, INPP5K

Column: 41467_2023_39919_MOESM1_ESM.pdf-2-TF_motif
Caption: for whom the ATAC-seq passed quality control (see Methods; Supplementary Data 3; Supplementary Table **1**)  Supplementary Information
Genes (21): MSANTD3, ZNF416, KLF3, WT1, YY1, NR4A2, POU5F1, EGR2, SREBF1, REL, ZNF165, MEIS1, MEIS2, ZNF341, PBX3, NFATC4, YY2, ZNF135, GLI3, HNF4G, PITX2

Column: 41467_2023_39919_MOESM1_ESM.pdf-3-ZKSCAN5
Caption: for whom the ATAC-seq passed quality control (see Methods; Supplementary Data 3; Supplementary Table **1**)  Supplementary Information
Genes (9): ZNF135, TBP, ZNF652, ZFP57, ZBTB26, HOXB4, ZNF768, RUNX2, ZNF415
